Paper: PMC3669032
Gene lists read by software from the paper's tables and supplementary files (Rummagene). Names were converted to human gene symbols, whatever the organism studied; row order is not kept.

Column: 1471-2164-14-282.nxml--Gene_symbol
Caption: 2 for an example. Genes having 5–10 connections were considered “secondary” (see Additional file **3**)  Gene interaction hierarchy (GIH)PrimaryCEBPBFOSIRF1IRF7MYCNFKB2STAT3EGFRIKBKBJAK2LYNFN1HSP90AA1IL1BCASP3TLR4CCND1CD44CDKN1AMYD88SecondaryERAP1MMP13MMP14MMP3MMP9PSMB8PSMB9ICAM1IL6RIL6STTLR2TNFRSF1ACBLCEBPDIRF2IRF9CCL7CXCL10SPP1AKT1BTKEIF2AK2CCR5CXCR4HBEGFFGF2RORATHRARAC1PTPN6HSPA1A/HSPA1BITGA5SDC1TIMP1PeripheralCCL13/CCL2CCL3L1/CCL3L3CCL4Ccl6CSF1CXCL13CXCL14CXCL9CD14FCGR2BHLA-CHLA-DRAIL13RA1IL1R2GBP2 (includes EG:14469)MX1RALBP1TOP2AEGR2NFE2L2ZFP36ABCC1LCN2RASA1NR1H2NR1H3HSPB8RIPK3CASP4DPP8ANGPT2CD63HSPB1IER3IFI44IFITM3ISG15NEDD9S100A4SERPINA3TNFAIP6OrphanMGLLMYO9BPAFAH1B1PDE4BDEKTCF12IGSF6THBDTGFB2KCNN4PRSS23PTPN4CALB1CLEC12ALCP1LSP1MYO1FSERPING1Slpi (includes others)
Genes (108): HSPB8, THBD, SPP1, PTPN6, IL1B, RASA1, STAT3, RIPK3, TCF12, ANGPT2, IRF2, HLA-DRA, IL1R2, NFKB2, KCNN4, TNFRSF1A, LYN, MMP13, PSMB8, FGF2, ICAM1, PRSS23, JAK2, PSMB9, CXCL10, CDKN1A, TGFB2, RAC1, NEDD9, TLR4, CXCL13, AKT1, ISG15, PAFAH1B1, CCL4, FCGR2B, TOP2A, SDC1, ITGA5, CD14, CCL7, MMP9, IL13RA1, TIMP1, MYO1F, EGFR, CASP3, CD44, TNFAIP6, IRF1, SERPING1, FN1, PTPN4, HSP90AA1, IGSF6, BTK, MYC, CSF1, CLEC12A, ZFP36, LCN2, NR1H2, CD63, HLA-C, MMP14, IFI44, MYO9B, DEK, IRF7, ABCC1, CEBPB, EGR2, HBEGF, CXCL14, IER3, LSP1, CBL, FOS, EIF2AK2, THRA, CCR5, MGLL, IRF9, HSPB1, CASP4, CALB1, CXCR4, LCP1, RALBP1, NFE2L2, MX1, IL6R, S100A4, MMP3, TLR2, RORA, NR1H3, CXCL9, SERPINA3, IFITM3, IKBKB, CEBPD, ERAP1, MYD88, DPP8, PDE4B, IL6ST, CCND1
